Paper: PMC12528560
Gene lists read by software from the paper's tables and supplementary files (Rummagene). Names were converted to human gene symbols, whatever the organism studied; row order is not kept.

Column: 12672_2025_Article_3696.nxml-Table_1-TF
Genes (35): PRDM8 MEIS1 TEAD4 AR RUNX2 YY1 TCF4 HLF TP53 SPI1 STAT3 SMAD4 FLI1 FOXF2 GATA1 CBX2 CREB1 OSR2 MITF ZNF503 PPARD MXI1 ZHX3 FOXA2 RARA PAX5 PGR NR3C1 RUNX1 ZNF217 DLX4 WT1 RARB FOXP1 GATA2
